Paper: PMC8850446
Source: Rummagene, which extracts columns of genes from supplementary tables. Genes are given as human symbols even where the study used another organism, and not in the table's order.

Column: 41467_2022_28524_MOESM4_ESM.xlsx-Supplementary_Data_1b-Unnamed_1
Caption: > 5 cm; recurrence, (local, regional, distant). The feature list is in Supplementary Data **1c**  Supplementary Data 1
Genes (163): ACTR3B, ADM, ANLN, AR, ARG1, ATM, BAG1, BAK1, BAX, BCL2, BCL2L1, BIRC5, BLVRA, BRAF, BRCA1, BRCA2, CCNB1, CCND2, CCNE1, CCR5, CD19, CD24, CD274, CD276, CD28, CD68, CD79A, CD80, CD96, CDC20, CDC6, CDH3, CDK12, CDK13, CDK9, CDKN1B, CDKN2A, CENPF, CEP55, CLDN3, CLDN4, CTLA4, CXCR6, CXXC5, DDIT4, DNAJB6, DNMT3B, EEF1D, EEF2, EGFR, EIF4EBP1, EMP3, ERBB2, ERCC1, ESR1, EVI2A, EXO1, EZH2, FBXL5, FGFR4, FLVCR2, FOS, FOXA1, FOXC1, FPR3, G3BP1, GAL, GATA3, GPR160, GRB7, GSK3B, GZMK, HAVCR2, HNF1A, HNRNPA2B1, ICOS, IFNG, IGF1R, IL10, IL12RB2, IL2, IL6, IL7R, KDR, KIF2C, KIT, KLRC1, KRAS, KRT14, KRT17, KRT5, LAG3, LHFPL6, LIN28A, MAPT, MDM2, MELK, MIA, MKI67, MLPH, MMP11, MRE11, MXD3, MYBL2, MYC, NANOG, NAT1, NCBP1, NDC80, NECTIN3, NES, NKX2-1, NODAL, NOTCH1, NT5E, NUF2, ORC6, P3H1, PAX8, PDE4DIP, PGR, PHGDH, PIK3CA, PRDX1, PSRC1, PTCH1, PTCRA, PTEN, PTTG1, RAB33A, RB1, RELA, RRM2, SALL4, SETD2, SFRP1, SGPP2, SH2B3, SHH, SLC39A6, SMAD3, SNAI1, SOX2, SRSF3, TCF7, TERT, TGM1, TIGIT, TMEM158, TMEM45B, TNFRSF4, TOP2A, TP53, TRA2A, TWIST1, TYMS, UBE2C, UBE2T, UCHL1, VCP, VIM, VSIR, WNT3A
